Paper: PMC11397024
Source: Rummagene, which extracts columns of genes from supplementary tables. Genes are given as human symbols even where the study used another organism, and not in the table's order.

Column: molecules-29-04158.nxml-Table_2-Kinase
Genes (8): CSNK2A2 CSNK2A1 DAPK2 CLK4 CLK2 DYRK1A PHKG1 CLK1
